Paper: PMC7837215
Source: Rummagene, which extracts columns of genes from supplementary tables. Genes are given as human symbols even where the study used another organism, and not in the table's order.

Column: mmc2.xlsx-mod_filtered_20190116_16_DLP143-Unnamed_1
Caption: workflow (Martello et al., 2016) led to the identification of 97 unique ADP-ribosylated proteins (**Table S1**)  Table S1. Steady-State U2OS ADP-Ribosylome Identified via Mass Spectrometry, Related to Figure 2
Genes (81): PURB, AMOTL2, HNRNPL, MAGEB2, FLNA, NCAPD2, CNOT12, KIRREL1, SIRT1, IRS1, PARP1, UPF3B, DDX42, EZHIP, JPT1, DTX3L, NASP, ATOX1, PKD2, XPO5, HNRNPA1, GPATCH2, XPO1, MTMR1, RNF114, H3-3A, DISC1, ZNRD2, ARPIN, CACUL1, ALB, SON, HNRNPA2B1, CPSF6, ETV6, PGK1, ABRAXAS2, NUP153, PDIA3, RFC1, BMS1, CTTN, PARP10, NOP2, R3HCC1, PCLAF, HNRNPU, HMGB1, LGALS1, PPP6R3, HNRNPA0, SSRP1, TRAFD1, NPM1, GALE, GMDS, AKIRIN2, NSDHL, LPP, TINF2, PRKDC, SIRAL1, CRIP2, TOMM70, HMGA1, EIF1AD, NFIC, PARP2, PCMT1, PARP8, DHX15, LMNA, RNF166, YAP1, PCBP1, PLXND1, PHAX, ANKRD54, GAPDH, ATP5MF, NOLC1
